Paper: PMC10635101
Source: Rummagene, which extracts columns of genes from supplementary tables. Genes are given as human symbols even where the study used another organism, and not in the table's order.

Column: media-3.xlsx-Pig_Marker_genes_05182023-gene
Caption: type c (PTPRC), Src kinase associated phosphoprotein 1 (SKAP1), talin 2 (TLN2) (Fig. 3B, **SI Appendix Table S1**)
Genes (181): ABCA8, ABCA9, ABLIM3, ACACA, ACLY, ACVR1C, ADAM12, ADAMTS18, ADGRL3, ADGRL4, AGTR1, ANTXR1, APBB1IP, APOA1, ARHGAP15, ARHGAP24, ARHGEF18, ARHGEF9, ARL15, B3GALT5, BANK1, BLNK, BNC2, CA3, CACNA1C, CACNB2, CAMK1D, CCDC85A, CD163, CDH13, CDKL1, CDON, CLEC3B, CLIC5, CLMP, COL12A1, COL14A1, COL3A1, COL6A6, COL8A1, CREB5, CSF1R, CST3, CYYR1, DAB2, DGAT2, DLC1, DTX2, EBF2, EBF3, EDNRA, EEF1A1, ELOVL6, EMCN, EPS8, EXT1, F13A1, FABP4, FABP5, FAM107B, FAM78B, FAP, FASN, FBN1, FLI1, FLNB, FLT1, FLT4, FRMD4B, FTH1, GATA5, GBE1, GHR, GJC1, GLUL, GNA14, GPM6A, GUCY1B1, HDAC9, HPGD, IGFBP5, IGFBP7, IKZF1, IKZF2, IKZF3, IRAG1, ITGAL, KAZN, KXD1, KYNU, LAMA2, LCP1, LDB2, LPAR1, LPIN1, LPL, LRFN5, LSAMP, LTBP1, LTBP2, LYPD6, MAP1B, ME1, MECOM, MMRN1, MPP7, MTR, MTSS1, MYO1D, NCALD, NOVA1, NRP2, OXCT1, P2RY12, PARD6G, PCDH9, PDGFC, PDK4, PECAM1, PEPD, PFKFB3, PGM5, PID1, PLCB4, PLCE1, PLCL1, PLD1, PLEKHA7, PLIN1, POSTN, PRKAR2B, PROX1, PTGER3, PTGR1, PTPRB, PTPRC, RASGRF2, RBPJ, REEP1, RELN, RGS5, RPL23, RPL27A, RPL7A, RPL8, RPLP1, RPS12, RPS20, RPS8, SCARA5, SCD, SCML4, SEMA6A, SESTD1, SETBP1, SKAP1, SLC1A3, SLC8A1, SORBS1, SPON1, STAB1, SYNPO2, TBX20, TENM2, THRSP, THSD4, TIPE3, TMSB10, TMSB4X, TPM1, TPT1, TSHR, TSPAN13, TSPAN5, UBASH3B, VSIG4, WT1, WWC1, ZBTB7C, ZDHHC14, ZNF385D
